Paper: PMC7835746
Source: Rummagene, which extracts columns of genes from supplementary tables. Genes are given as human symbols even where the study used another organism, and not in the table's order.

Column: viruses-13-00140.nxml--Gene_Name
Caption: statistically significant up-regulation (log2 fold change > 2, p-value < 0.05), as shown in **Table 1**  Genes activated following PUUV Sotkamo wild-type infection of A549 cellsXAF1IFI44LIFI44GBP4MX1CXCL11RSAD2OAS2CXCL10MX2CMPK2IFIT1IFI6LAMP3SIK1IFIH1ACKR4IFIT3IDO1SAMD9LDDX60EPSTI1IFIT2SAMD9ERBB4DDX58
Genes (26): ACKR4 CMPK2 CXCL10 CXCL11 DDX60 EPSTI1 ERBB4 GBP4 IDO1 IFI44 IFI44L IFI6 IFIH1 IFIT1 IFIT2 IFIT3 LAMP3 MX1 MX2 OAS2 RIGI RSAD2 SAMD9 SAMD9L SIK1 XAF1
